Gene lists read by software from the paper's tables and supplementary files (Rummagene). Names were converted to human gene symbols, whatever the organism studied; row order is not kept.

Genes (14): ACTA2, AR, CDH1, CSPG4, KRT5, MBP, PDGFRB, PTPRC, S100A4, SLC18A3, SYP, TH, TUBB3, VIM
Column: pone.0188413.s008.docx-0-Symbol
Caption: donkey sera, and 1% bovine serum albumin fraction 5 (RDBTw). Antibodies are listed in **S1 Table**  Antibodies used for immunostaining.(DOCX)  Click here for additional data file

Paper: PMC5690684
